Paper: PMC8189906
Gene lists read by software from the paper's tables and supplementary files (Rummagene). Names were converted to human gene symbols, whatever the organism studied; row order is not kept.

Column: 41586_2021_3535_MOESM3_ESM.xlsx-ST_27-Unnamed_4
Caption: We generated 63×-coverage PacBio continuous long reads, 55× **1**  This file contains Supplementary Tables 1-39 – see Supplementary Information document for full descriptions
Genes (17): ASMT, ASMTL, CRLF2, CSF2RA, DDX3Y, DHRSX, EIF1AY, GTPBP6, IL3RA, KDM5D, NLGN4Y, RBMY1A1, RPS4Y1, SHOX, SRY, UTY, ZFY

Column: 41586_2021_3535_MOESM3_ESM.xlsx-ST_27-Unnamed_9
Caption: We generated 63×-coverage PacBio continuous long reads, 55× **1**  This file contains Supplementary Tables 1-39 – see Supplementary Information document for full descriptions
Genes (16): ASMTL, CRLF2, CSF2RA, DDX3X, DHRSX, EIF1AX, GTPBP6, IL3RA, KDM5C, KDM6A, NLGN4X, RBMX, RPS4X, SHOX, SOX3, ZFX

Column: 41586_2021_3535_MOESM3_ESM.xlsx-ST_32-Unnamed_1
Caption: We generated 63×-coverage PacBio continuous long reads, 55× **1**  This file contains Supplementary Tables 1-39 – see Supplementary Information document for full descriptions
Genes (13): ASMT, ASMTL, CDY1, DDX3Y, DHRSX, EIF1AY, KDM5D, NLGN4Y, RBMY1A1, SHOX, SRY, UTY, ZFY

Column: 41586_2021_3535_MOESM3_ESM.xlsx-ST_33-Unnamed_1; 41586_2021_3535_MOESM3_ESM.xlsx-ST_33-Unnamed_2
Caption: We generated 63×-coverage PacBio continuous long reads, 55× **1**  This file contains Supplementary Tables 1-39 – see Supplementary Information document for full descriptions
Genes (204): AADAC, ABCG1, ACOD1, ACRV1, ADCY10, ADGRE1, AGER, AIF1, ANXA4, AP4S1, ARHGAP17, ARHGEF17, ARID4A, ARMCX4, AS3MT, ASL, BCL2L14, BET1, C1QTNF7, C1orf21, C7orf57, CA9, CACNB4, CALCOCO2, CAPN13, CARD11, CARD19, CASP8AP2, CCDC15, CCDC160, CD5L, CD7, CDYL, CEP164, CEP290, CFAP410, CFAP73, CHADL, CHID1, CIBAR2, CLEC4G, CLSTN3, CNGA1, COL4A2, CRISPLD1, DAPL1, DENND5B, DGKZ, DIAPH1, DNAAF1, DNAJA4, DRC12, DYRK3, E2F4, ECI2, ECPAS, EFCAB8, ELP6, ENAH, EXTL2, FAM217A, FKBP1C, GOSR1, GPA33, GPNMB, GRID1, GSDMC, HAT1, HELLS, HIF3A, HNRNPA1L2, HNRNPM, HOMER3, HS1BP3, IK, IKZF3, IL17RA, IQGAP3, ITCH, KATNIP, KCNMB3, KCNQ5, KCNS1, KIAA0825, KIFC2, LIPI, LNPEP, LRRIQ1, LSP1, LSS, MACROD1, MAP2K6, MAP3K3, MAP4K1, MAP7D3, MARVELD2, MATN2, MATN4, MCPH1, METTL17, MIA3, MID2, MKNK1, MLH1, MROH8, MRPL11, MRPL58, MRPS7, MTBP, MTTP, MXD3, MYLIP, NAXD, NEBL, NEK5, NFE2L3, NPC2, NR1D1, NRIP2, OTOP1, OTP, OXCT1, OXSM, PARP2, PCDH15, PCNX2, PCSK6, PDE11A, PDE4C, PEX11G, PHACTR1, PHC3, PKP2, PLA2G4F, PLSCR4, POLRMT, PPT2, PRPF8, PRSS53, PRUNE2, PTGS1, PTPRH, QPRT, QRFPR, RASGRF1, RBAK, RBM41, RCSD1, RECK, REN, RITA1, RNF39, RPP30, RTEL1, SCN10A, SCN3A, SEMA4G, SFXN3, SGSM1, SH3D19, SH3GLB2, SIPA1, SIT1, SKAP2, SKIC2, SLAMF9, SLC25A23, SLC8A1, SMG7, SP1, SP100, SP2, SPATA31F1, SPINT2, SRRT, SSBP4, SSC5D, SSR1, ST6GALNAC1, STK33, SULT1C3, TADA1, TAGLN2, TBC1D17, TGIF1, TIMM50, TMEM231, TMEM86A, TNFSF9, TNN, TPM3, TRIM68, TSNAXIP1, UGGT1, UPK1A, VAC14, VASP, WNK3, ZC3H14, ZDHHC13, ZMYND15, ZNF211, ZNF575, ZNRD2

Column: 41586_2021_3535_MOESM3_ESM.xlsx-ST_34-Supplementary_Table_34_Positively_selected_sites_in_common_marmoset_and_NWM_related_to_biological_aspects
Caption: We generated 63×-coverage PacBio continuous long reads, 55× **1**  This file contains Supplementary Tables 1-39 – see Supplementary Information document for full descriptions
Genes (9): BCL2L14, CHADL, FGFR1, HOMER3, NR1D1, PCSK6, PTGS1, TGIF1, ZDHHC13

Column: 41586_2021_3535_MOESM3_ESM.xlsx-ST_35-Unnamed_1; 41586_2021_3535_MOESM3_ESM.xlsx-ST_35-Unnamed_2
Caption: We generated 63×-coverage PacBio continuous long reads, 55× **1**  This file contains Supplementary Tables 1-39 – see Supplementary Information document for full descriptions
Genes (38): ADGRE1, APOB, BRDT, CFAP47, CIMAP2, COL4A3, FAM217A, FGFR1, HSD17B3, IGDCC4, IGFBP1, IGFLR1, MEGF6, NANP, NIBAN3, NME6, PECAM1, PIGQ, PLAUR, RBPJL, RIPOR3, SEMA6C, SLC26A9, SLC43A3, SMN2, SPATA31D1, SYCP2L, TEDC1, TEX19, TFB2M, THEMIS2, TIMMDC1, TREX1, TSPYL4, TSSK4, UBE2U, VWA5B1, ZMYND15

Column: 41586_2021_3535_MOESM3_ESM.xlsx-ST_36-Supplementary_Table_36_Genes_related_brain_development_and_disease-causing_showing_multi-copy_in_marmoset
Caption: We generated 63×-coverage PacBio continuous long reads, 55× **1**  This file contains Supplementary Tables 1-39 – see Supplementary Information document for full descriptions
Genes (23): ARF1, ASPA, CKB, COXFA4, CTBP1, FTL, GBA1, GCM2, GH1, HLA-DRB1, HSPD1, KLHL10, NKX2-2, PHGDH, PMPCB, RAP1B, RD3, TPRKB, TRIM8, TWNK, UCHL1, VAMP7, XRCC6

Column: 41586_2021_3535_MOESM3_ESM.xlsx-ST_37-Supplementary_Table_37_Genes_related_brain_development_showing_pairwise_dN_dS_1_between_human_and_marmoset
Caption: We generated 63×-coverage PacBio continuous long reads, 55× **1**  This file contains Supplementary Tables 1-39 – see Supplementary Information document for full descriptions
Genes (8): FAM111A, NDUFB3, SELENOP, SP110, TEX11, TIMMDC1, TMEM126B, TMEM70

Column: 41586_2021_3535_MOESM3_ESM.xlsx-ST_38-Supplementary_Table_38_Confirmation_of_marmoset_codons_which_encode_amino_acids_that_are_different_from_human
Caption: We generated 63×-coverage PacBio continuous long reads, 55× **1**  This file contains Supplementary Tables 1-39 – see Supplementary Information document for full descriptions
Genes (27): ABCD1, ANG, APOE, ASAH1, ATM, BCKDHB, DBT, DMD, DSPP, GBA1, GDAP1, GM2A, IGHMBP2, MRE11, MYO6, MYO7A, NAGLU, NPC2, NPRL3, PAH, PNKP, PRKN, PSAP, SLITRK6, SNCA, TSC1, TSC2
